Paper: PMC7273531
Source: Rummagene, which extracts columns of genes from supplementary tables. Genes are given as human symbols even where the study used another organism, and not in the table's order.

Column: mmc2.xlsx-Table_S2-Unnamed_1
Caption: pipeline to 700 complex traits and diseases (a full list of which are in **Table S5**)  Document S2Tables S2–S7
Genes (687): AAMDC ABCA5 ABCB8 ABCB9 ABCF3 ABCG1 ABHD10 ABHD11 ACAA1 ACADM ACADS ACOT1 ACOT11 ACOT2 ACOT8 ACP1 ACP6 ACSF3 ACTR3B ACY3 ADA ADAP1 ADHFE1 ADO ADSS1 AFG1L AGL AK3 AKR1A1 AKT1S1 ALAD ALDH16A1 ALDH18A1 ALDH1A3 ALDH2 ALDH5A1 ALDH9A1 ALKBH4 AMACR AMPD3 AMZ2 ANKMY2 ANKRD16 ANO5 ANO8 ANXA5 AP1G1 AP3B2 AP5M1 APBB2 APIP APOL2 ARHGAP44 ARHGEF25 ARMC10 ARSA ARSB ASL ATE1 ATIC ATP13A1 ATP1B3 ATP23 ATP5PO ATP6V1H AUH B3GLCT BAIAP3 BASP1 BCAN BCAT1 BCL2L13 BHMT BKGD BLVRA BNIP1 BOLA1 BPHL BRI3BP BTN2A1 BTN2A2 C19orf53 C1orf35 C2orf69 C2orf76 C9orf78 CAB39L CACNA1E CACNG4 CADM2 CAMLG CAND2 CAPG CARS2 CAV3 CBR1 CBR3 CBR4 CCDC25 CCDC92 CCN5 CCND3 CCSER1 CD109 CD38 CDC27 CDH13 CDH18 CDKAL1 CELF4 CELF5 CFHR1 CFL1 CHLSN CHMP3 CISD2 CISD3 CLGN CLYBL CMC2 CNOT10 CNPY4 CNTN5 CNTNAP3 COA6 COA7 COMT COQ3 COQ7 COQ9 CORO1A COX11 CPNE1 CPOX CPT2 CPVL CRABP1 CRK CRPPA CRYZ CSDC2 CTSB CTSG CTSH CUL3 CWC22 CWF19L1 CYB5R3 CYBRD1 D2HGDH DARS2 DCAF6 DCC DCPH1 DCTN6 DDAH2 DDT DDTL DECR1 DENND3 DGLUCY DGUOK DHODH DHRS1 DHRS11 DHRS4 DIAPH1 DLG1 DNAJA4 DNAJC28 DNLZ DOC2A DPP7 DPYSL5 DUSP23 EARS2 ECI1 ECI2 EDC3 EEF1AKMT1 EGFR EHD4 EIF2B3 EMB EMILIN2 ENO1 ENO2 EPHB3 EPHX1 EPHX2 ERAP1 ERAP2 ERCC1 ERICH5 ERLIN1 ESD EXOC6 F12 FAAH FAM120B FAM131A FAM131B FAM171A1 FAM221A FAM234A FARP1 FARP2 FARSB FAS FASTKD4 FASTKD5 FAT1 FDPS FDXR FGGY FKBP15 FLOT2 FN3KRP FPGT FRMD8 FUCA2 FXN GAA GALC GALM GART GAS7 GBA2 GCAT GCDH GDPGP1 GFER GFM2 GFRA1 GFUS GGA2 GGH GIMAP4 GLRX5 GLS2 GNA15 GNAL GNAQ GNG11 GNG8 GOLGA3 GOPC GOSR2 GPD1L GPNMB GPR150 GPRIN3 GPSM1 GPT GPX1 GRID1 GRK5 GSDMD GSDME GSG1L GSS GSTM1 GSTM2 GSTM3 GSTM5 GSTO1 GSTP1 GSTT1 GSTT2 GTPBP10 GUF1 H2AZ2 HBA2 HBG2 HDDC2 HDHD3 HDHD5 HECW1 HIBADH HIBCH HINT2 HINT3 HLA-B HLA-C HLA-DRB5 HLA-G HMGCL HNMT HPS1 HSD17B12 HSD17B4 HSPG2 HYI ICA1 ICAM1 IDH2 IDH3A IFT122 IFT27 IFT43 IGFBP7 IL6ST ILK INF2 IPCEF1 IQCB1 IRAG2 ITPA ITPK1 JAKMIP1 JAKMIP3 JMJD7 KANK1 KBTBD3 KCNJ9 KCNN3 KHK KIF21B KLHL22 KYAT3 L3HYPDH LACTB LACTB2 LAMA5 LARS2 LCLAT1 LCMT1 LDAH LENG9 LHPP LIMK1 LMF1 LONP1 LPCAT2 LRPAP1 LRRC14 LRRC20 LRRC75A LSM6 LSP1 LSS LXN LYPLAL1 LYRM2 LYRM4 LYRM9 M6PR MADD MAN2B2 MAN2C1 MAP1S MAP2K2 MAP7 MARCHF1 MARCHF2 MATN2 MBLAC1 MBOAT7 MCAT MCCC1 MCEE ME1 ME3 MEAK7 MECR MGARP MGST1 MISO1 MIX23 MKRN1 MMAA MMAB MON1B MPI MPPED2 MPZ MRAS MRGPRF MRPL10 MRPL54 MRPS27 MTAP MTG2 MTMR6 MTRF1L MTRR MTSS1 MTX3 MVD MVK MYH14 MYO18B MYORG N4BP3 NAE1 NAGK NANS NAPRT NARS2 NAXD NAXE NCBP2AS2 NCLN NDUFAF1 NDUFAF5 NDUFB7 NECAB2 NFS1 NID2 NIPSNAP3B NIT1 NIT2 NME2 NME7 NMNAT3 NMRAL1 NNT NOMO1 NOS1 NPLOC4 NPM2 NQO1 NQO2 NRIP1 NSF NT5C3B NT5DC3 NT5E NTPCR NUDT19 NUDT2 NUDT6 NUP85 OLFML1 OPCML OSTF1 OXNAD1 OXSR1 P2RX7 PAAF1 PAG1 PAK1 PANK2 PANK4 PARP9 PAWR PBLD PCDH1 PCK1 PCP4L1 PDE1A PDE1B PDE4B PDE4C PDIA3 PDIA4 PDLIM4 PDPR PEG3 PENK PEPD PFAS PFDN2 PGD PGM1 PGM2 PGM3 PGS1 PHYHD1 PI16 PIP4K2A PLA2G4C PLCB3 PLEC PLEKHB1 PLSCR4 PLXNA1 PLXNA2 PLXNA4 PML PMM1 PMM2 PNOC PNPLA7 PNPO POMGNT2 PON1 PON3 POR PPAT PPFIA4 PPID PPIL1 PPIL3 PPOX PPP1R12C PPP2R2D PPP2R5C PPP3CC PPP6R2 PPTC7 PRKCA PRKG1 PRKN PSMB3 PSMB4 PSMD9 PTER PTGR1 PTGR2 PTGR3 PTGS1 PTPN1 PTPN6 PTPN9 PTPRD PTPRS PYGB QNG1 QRSL1 RAB37 RAB38 RAB43 RABGGTB RAC2 RAPGEF6 RASA4B RBFOX3 RBM17 RCHY1 RCN1 RCSD1 RDH11 RDH13 RETREG2 RETSAT RFT1 RHBDF1 RHOT2 RIDA RLBP1 RMDN1 RMDN3 RNF141 RNF20 RNH1 RNMT RNPEP RPE RPL14 RRP1 RSU1 RTF2 S100A13 SAA2 SAMHD1 SARM1 SAT2 SCARA3 SCFD1 SCO2 SCRN3 SELENOK SEMA4A SERGEF SERINC5 SERPINF1 SFXN3 SGPP1 SGSM1 SHMT1 SIAE SIDT1 SIPA1 SIRPA SIRT5 SLC15A2 SLC17A7 SLC25A22 SLC25A24 SLC27A1 SLC2A5 SLC2A8 SLC33A1 SLC38A7 SLC5A3 SLC60A1 SLC6A12 SLC6A17 SLC6A3 SLC7A11 SLC8A3 SMAP1 SMIM12 SMYD3 SNCG SNX29 SNX32 SPATA13 SPATA20 SQOR STARD5 STAT6 STIM1 STMN4 STRN STUM STXBP6 SULT1A1 SUSD5 SWAP70 SYN3 SYNE3 SYNJ2BP-COX16 SYT3 SYTL2 TAGLN TAMM41 TANGO2 TAOK3 TATDN3 TAX1BP3 TBC1D20 TBC1D9B TBCD TCP11L1 TDRD7 TEFM TENM3 TESC TFEC THEM4 THEMIS THNSL2 THOC3 TIMM21 TIMM44 TKT TM7SF2 TMA16 TMCC2 TMEM160 TMEM201 TMEM94 TMTC4 TNFAIP2 TP53I11 TPMT TRAF3 TRAP1 TRIM47 TRMT61B TRPV2 TSEN15 TSFM TSPO TSTD1 TTC39C TTLL12 TUBA4A TUBB2B TXN2 TXNRD2 TYK2 UBE2D4 UBR7 UCHL3 ULK3 UMPS UQCR10 UROS UTP14C VARS1 VASN VAT1L VIPAS39 VPS35 VWA8 WDFY1 WDR45B WDR81 WIPI1 WWOX YIPF4 ZC3H7A ZMPSTE24 ZNG1A

Column: mmc2.xlsx-Table_S3-Table_S3_Proteome-wide_Mendelian_randomization_results_derived_from_human_brain_tissue_on_7_neurological_traits_and_psychiatric_disorders
Caption: pipeline to 700 complex traits and diseases (a full list of which are in **Table S5**)  Document S2Tables S2–S7
Genes (39): ABCB9 AP3B2 ATP13A1 ATP23 B3GLCT BTN2A1 BTN2A2 CDKAL1 CPNE1 CTSH CWF19L1 DCC DHRS11 EMB EPHX2 ERLIN1 FLOT2 GPT HYI KHK LACTB LXN ME1 MMAB NFS1 NOS1 P2RX7 PANK4 PSMB4 RLBP1 ROBO1 RTF2 SARM1 SCFD1 SIDT1 SNX32 SULT1A1 TUBA4A VARS1

Column: mmc2.xlsx-Table_S4-Unnamed_1; mmc2.xlsx-Table_S7-Unnamed_1
Caption: pipeline to 700 complex traits and diseases (a full list of which are in **Table S5**)  Document S2Tables S2–S7
Genes (12): ABCB9 CTSH DCC ERLIN1 FLOT2 KHK PANK4 PSMB4 RLBP1 SARM1 SIDT1 SNX32

Column: mmc2.xlsx-Table_S6-Unnamed_2
Caption: pipeline to 700 complex traits and diseases (a full list of which are in **Table S5**)  Document S2Tables S2–S7
Genes (8): ABCB9 CTSH DCC ERLIN1 KHK PSMB4 SIDT1 SNX32
